Paper: PMC7903887
Source: Rummagene, which extracts columns of genes from supplementary tables. Genes are given as human symbols even where the study used another organism, and not in the table's order.

Column: MCS005934Bur.nxml--Gene
Caption: sequencing was performed. This led to discovery of a class II BRAF somatic variant (**Table 1**)  Variants of interest by exome sequencing in an atypical case of B-cell chronic lymphocytic leukemia (B-CLL) with t(14;18)(q32;q21)BCL2BRAFLRIF1NKX2-3PAX5
Genes (5): BCL2, BRAF, LRIF1, NKX2-3, PAX5
